Gene lists read by software from the paper's tables and supplementary files (Rummagene). Names were converted to human gene symbols, whatever the organism studied; row order is not kept.

Genes (39): LIG4, MLH1, ADARB1, SLC39A1, RAD50, EXO1, MSH4, RAD52, SMC5, TTK, DMC1, MSH3, PRKDC, BRCA1, RTEL1, MSH6, HFM1, MSH2, SMC6, REC8, XRCC4, PMS1, ATRX, MUS81, ATR, MSH5, BRCA2, FEN1, MND1, ATM, RAD17, PSMC3IP, MLH3, DNA2, XRCC6, MRE11, SLX4, RAD51, SPO11
Column: 41559_2020_1221_MOESM3_ESM.xlsx-Supplementary_Table_19-Unnamed_1
Caption: assembled consisting of 22 chromosomes, including the complete chloroplast and mitochondrial genomes (Supplementary Figs. **1**)  Supplementary Tables 1–33

Paper: PMC7455551
